Gene lists read by software from the paper's tables and supplementary files (Rummagene). Names were converted to human gene symbols, whatever the organism studied; row order is not kept.

Genes (8): POLA2 POLD2 POLD3 POLE2 POLE3 POLE4 PRIM1 PRIM2
Column: ijms-24-08078.nxml--Subunit_Mass_in_kDa
Caption: human POLA1 gene encodes the largest 166 kDa subunit that carries DNA polymerase activity (**Table 1**)  Diseases associated with mutations in human replicative DNA polymerase subunits and their associated Drosophila orthologues [6]182 (180)POLA2PRIM1PRIM2125 (125)POLD2POLD3– (12)257 (261)POLE2POLE3POLE4

Paper: PMC10178534
